Paper: PMC10213685
Gene lists read by software from the paper's tables and supplementary files (Rummagene). Names were converted to human gene symbols, whatever the organism studied; row order is not kept.

Column: fbioe-11-1204472.nxml--DUB
Caption: and Fon, 2015. The targeted proteins and regulatory mechanisms of DUBs are presented in **Table 1**  DUBs involved in autophagyOTUB1USP1USP20USP14USP19USP33Parkin Niu et al., 2020USP8Parkin Durcan and Fon, (2015)USP35/USP15
Genes (7): USP19, USP14, USP8, USP1, USP33, OTUB1, USP20
